Source: Rummagene, which extracts columns of genes from supplementary tables. Genes are given as human symbols even where the study used another organism, and not in the table's order.

Genes (1098): ABCG2, ADCY9, BCL11B, IGSF9B, HS6ST3, KNTC1, GNAQ, H4C3, TEX46, ARHGEF28, ZDHHC21, ZFPM2, L1TD1, DHX8, EVI5, CADM2, SPATS2L, RILPL1, CEP120, TSNARE1, ITIH3, HMGB4, XKR6, RALYL, MSI2, STK24, RCVRN, RPTOR, ATXN7L3, JAZF1, SCARB2, ADCY6, FHIT, PRORP, FBXL18, NTNG1, NUDCD3, DNAJC27, DOC2A, LRP1, RAD52, FAM216A, MALRD1, SMYD4, C1orf105, KCNQ1, DOCK3, TPD52L2, GPR139, PITPNC1, BACE2, NBEA, ENTPD6, ZNF664-RFLNA, KSR2, PRKCB, SLC9A9, LRP4, CPEB4, PRRC2C, LRIG1, PRKAR2A, NSFL1C, ZNF536, PTPN2, GLYR1, SSBP2, HACD2, MEIKIN, KCNH5, SLC22A3, SPI1, OPRM1, ST6GALNAC5, CDYL2, CAST, TMEM184B, PEPD, EPHA4, ZNF502, CACYBP, EIF5B, TBL2, HOMEZ, CCDC85A, PGPEP1, CNOT12, POM121C, PLPP3, RELN, PTPRM, SRSF9, RANBP17, BRINP3, NCOA2, TRAF3, TENM2, PDXDC1, KCNIP4, SMCHD1, CALCR, PSMC6, TOMM40, POLK, TMEM18, TAFA2, MITF, CDC6, GRID2, ELOVL3, HOOK2, MYBPC3, SOX5, LMX1B, THUMPD3, ATP5F1E, HIP1, HOXB5, BCL9, CHRNE, NCR3LG1, ENO4, PIK3C2G, BMP8A, TREM2, PINX1, ARHGEF7, VPS11, APOL3, LTO1, DIS3L, AGBL4, MAPK8IP3, PPARG, ARHGAP28, HSPA12A, PDE8B, LRRC55, CPNE7, UBE3B, ZDHHC8, LEPR, ABCD2, PLXNB2, NCKAP5L, TTC12, TCERG1L, PACS1, PRSS12, CIMIP7, BEND7, TBX15, BAHCC1, PLCB4, ZBTB35, RBFOX1, NFIC, NUP210, RYBP, PTPRT, SLC4A10, PRR13, ADGRG6, CPSF6, SLC25A37, ZNF331, SH3BP1, RARB, JADE2, RAPGEF3, LAMA3, ZBTB7C, LMNA, USP49, CERT1, LHX5, CRB1, CRIM1, ZWILCH, FRS3, NECTIN2, POR, DGKI, BCL3, BLK, DCTN2, TFAP2D, TRIM35, ARHGAP15, ULK4, PREX1, LOC124906010, KCNK3, NPTX1, NRDC, MRPS26, PHACTR1, LINGO2, ADAMTS2, PCDH7, MAP4K4, FGL2, ANKRD6, PRAG1, NCKAP5, VIT, RAB27A, ETS2, PTK2B, MDFIC, MAU2, BCL7A, SIPA1L1, PAX2, DEPDC5, KLHL24, UHMK1, MAML1, HIVEP2, SLC25A22, KCNQ5, C16orf90, RGP1, FBXL17, ZPLD1, PSD4, CSDE1, PATJ, RABEPK, HIVEP3, TMCO6, XXYLT1, AKAP6, NEK6, PKP4, AFF1, SUGP2, HHIP, JUND, SIX3, RP1L1, BABAM2, CLIP1, APOE, CCND2, BRINP1, SULF2, FBXW8, NFAT5, CUX2, EHMT1, JHY, SIGLEC9, EFNA5, IQGAP3, BAIAP2, KCTD15, UBE2D3, KMT2A, SALL3, HTR3D, BCL2, PLCB1, NPAS3, RMC1, TFAP2B, ANK3, NAA40, ERBB4, MIPEP, ADK, SDK1, NKX2-4, DAAM1, CCDC62, SCN5A, FLT3, FAF1, TMEM106B, RIMS4, RBM6, NPLOC4, UNC79, DIS3L2, RAB21, COX8C, SMCO4, DNALI1, CCK, LIMD1, SREBF1, ENSA, DIDO1, CMIP, IFT56, ANKLE2, SETD5, LRMDA, SLCO3A1, RTN4RL1, GABPB2, TNRC6A, FIGN, PRIMA1, MTSS2, PRPH2, MYO18A, LRRC1, CCDC57, DHX36, GRID1, DCAF4, ENAH, NUP88, ADAM10, LUC7L, KANSL1, MAML3, HMGB1, RUSF1, NCOR2, USP53, LOC124903571, DGLUCY, IQSEC1, SSBP3, B3GNT4, IGF1R, RBPJ, MGA, PARD3B, PKD1L3, GCNT4, TRMT112, DPF3, MARCHF1, SLC39A8, DCP1A, KLF3, FAM13A, SCRIB, CYP17A1, RCAN2, ADGRB3, LRFN2, SPATA18, ALPK1, CSTPP1, GALNT13, AGAP3, CELA2B, HOXB7, SLC30A3, RGS17, VWA2, MTOR, PHTF2, POMC, ZNF169, MACF1, PARD3, ZMIZ2, EIF4G1, MCTP1, CBLN1, FOXP1, HRC, TCF7L2, L3MBTL2, IQCK, EFR3B, DAG1, PPM1G, DHODH, ATP6V0A2, GIPC2, ERICH3, BNC2, SLC24A1, AMH, IFT57, CALN1, TAL1, MRAS, TLCD3B, MACROD2, HSPA9, IGLON5, CDH13, E2F3, LYRM4, AUTS2, R3HCC1L, ZSWIM6, PANK4, TNC, ACVR2B, UBASH3B, RAB27B, PLEKHA5, LOXL4, TBL1XR1, KCND3, PCDH9, SLC10A7, ZBTB16, ADAMTS6, VAV3, DST, UGGT2, CADPS2, SCAMP1, DPYD, DENND1A, PLAGL2, NT5E, PHF2, TBC1D31, TMOD2, CNNM2, TRAP1, ADCY5, ME3, GALNT10, TEAD3, PRICKLE1, GUCY1A2, TUSC3, ARAP1, ELAVL4, FCSK, MLIP, TTLL11, NEBL, MUC1, ZFHX3, SMG6, SLC6A20, HBEGF, USP3, EI24, EFNA1, EFEMP2, TRIP12, SP4, MCPH1, FTO, MSRA, RORA, PSIP1, PIKFYVE, DLG4, MED23, NRG1, EDNRB, CENPO, POU6F1, RTN4, CSMD1, LRRC45, C19orf73, ZMYM6, NT5C2, REEP3, CRYZL2P-SEC16B, AKT3, DPH6, PPM1K, CASZ1, DAB1, CYBRD1, EXD3, KDM2B, NFIB, TRIM66, CACNG3, COL16A1, CCSER1, NCAN, SLC8A1, SORBS1, SPATA31H1, SKOR1, PHAF1, ZNF232, PCGF3, PSMD13, EHD4, CLVS1, GRB14, SCFD2, LUZP1, SNX4, KIF26A, LMOD1, EXT1, RSRC1, CACNA1C, ATG4B, RMDN1, SLC41A1, COL7A1, LCORL, LRRC4, CBX4, FRRS1L, GNB1, POC5, TNIK, MC4R, SCN1A, ANKRD26, GRP, GPLD1, ARL15, PHF21A, PLD2, DYNC1I2, CDK5RAP3, CBX5, CRTC1, RLF, ZCCHC7, PAPPA, PXYLP1, ZBTB7A, RBM25, RPS6KC1, APC, NPAS2, CSMD2, VHL, GFRAL, PEMT, ZMIZ1, XKR4, MAP2K5, TRIM65, CPNE4, PDE1C, MAP3K7CL, DNAH2, PRMT7, DCST2, PRDM2, DLG1, HNF4G, SOS2, FZR1, CSNK1G2, PRSS55, EXOC3L2, HCRTR2, CWH43, HGSNAT, MIGA1, AFF3, RIC8B, CAMTA1, LOC124902135, METAP1D, VPS13C, C11orf97, SLAIN1, PDILT, CACNB2, CFAP251, CADM1, CDKAL1, CHFR, PIGG, FEZ2, BPTF, GAB2, TIMM17A, SHANK2, FBXO42, UNC5C, KBTBD3, KCNMB2, TSHZ2, NAV1, GPR151, MTIF3, JAKMIP3, PWWP2B, CNTNAP4, NEGR1, EML2, SPATC1, ACAP2, ZNF101, GALNT9, NUDT3, PLCL1, TUT7, ERAP1, PAK5, ABHD17C, NCOA6, FARS2, WDPCP, NFIL3, TP53, LPP, NOS3, IP6K3, MAD1L1, TNFRSF14, RSU1, LEO1, ATP6V1E2, DGKG, DPY19L1, APOC1, GPC6, AK5, MTA3, BTBD9, GATA4, SPHKAP, PKHD1, PLPPR1, NLRP1, TAOK1, MPPED2, SMARCC1, PTGFR, KCNH2, KCNJ6, LAT, PAX5, ATP2A1, SRRM2, SPOCK1, CPA6, NCOR1, TBCE, HPS5, DDC, ALDH1L2, CTBP2, ELAPOR1, PPARA, EEF1A2, MAD2L1BP, ZCCHC8, MON2, LGSN, TSR1, MTCH2, VEGFA, GRIA1, DLG2, NBAS, AMIGO2, UBXN7, ACE, TMC5, UBE2W, PURG, POU2F3, ETV5, ZNF184, GTF3A, GNAI3, HYAL3, ST3GAL2, IFT20, FGF5, NHEJ1, CWC27, VSTM2L, AP1S1, GIPR, HCK, NKAIN2, CRTAC1, ENTREP2, ADH1B, PDE4B, MFAP2, TIAM1, SKAP1, RAB11FIP3, GNAO1, PITPNM2, CCDC3, KLHL32, CHD6, CNOT1, PLD5, KIAA0408, SSH2, CRB2, MEGF11, TAFA4, SETBP1, FAM171A1, SNAI1, RCN1, PRKG1, FAM13B, CDH22, SRCAP, CARM1, NR1H3, ADCY3, IGF2BP1, TRPS1, MECR, UTP4, GLS2, SKAP2, PWP1, MED27, ANTXR2, GALNT16, DNAH1, GCNT2, BCL2L11, RESP18, IGHMBP2, SLC38A9, SCN2A, ELL, ARHGAP27, ERC2, NUDT21, YWHAB, LOC124905962, CAPRIN2, SP1, SIM1, HOMER2, PACSIN1, DPY19L3, PTPN7, ANKS1A, RAB15, SH3GL1, EFL1, PRKN, ZFP64, EFEMP1, SPNS1, MICALL1, RALGAPB, ITGAL, TLE1, SPARC, COMMD10, BTRC, SLC22A12, CENPL, ZNF839, TRIM8, TEX29, OLA1, NCOA1, PTPRN2, BARX2, INPP5A, LONRF2, ELP3, MLLT10, SYMPK, BANK1, ADGRL2, LDB2, SEPSECS, PIK3C3, KIAA0586, ZBTB20, ANAPC4, L3MBTL3, MLLT11, UHRF1, AGAP1, EPB41L1, SHISAL2B, KDM4B, TM6SF1, RASA2, YTHDC2, CDK11B, ALKBH3, COPG1, TPTEP2-CSNK1E, RILPL2, UBR1, CACNA1D, C6orf62, PDZRN4, ALK, SENP2, GLP1R, VRK1, SDCCAG8, IKZF4, NLGN1, PLCH2, HSD17B12, PRKAG1, BBX, ASCC3, TJP1, DCAF7, WASHC4, S100PBP, PRUNE2, CALHM1, DGKB, SF3B1, BMAL1, CAMKMT, ZBTB7B, UBQLN4, FAM163B, PDE4D, DUSP6, TCF20, APOBR, ITPKA, METTL3, PHB1, SLIT3, ABCG4, KLF14, WNK1, NFU1, CTNNA2, RAP2A, DNAJC11, KLHL40, CHID1, KLF7, COMT, CCDC178, RBMS1, DENND4A, TOX3, DSCAM, NTM, REC114, ACHE, CEP164, TNRC6B, SPEG, GET4, PCCB, GAL3ST4, DCSTAMP, PRSS8, PJA2, ANKS1B, TLE4, ANO10, OR11A1, OPCML, GRM8, COBLL1, SV2C, TFDP2, NCAM1, FBXO21, TENM3, CALCRL, PPL, SMIM21, GTF2I, ONECUT1, UBE2R2, FIBCD1, BLTP3A, NOL4, MYT1L, POU6F2, DTNB, CREB3L1, HEG1, LRRC56, SCAND3, PCGF5, NF1, NOX4, SNX8, RPS6KA5, FAIM2, MED13L, TSC2, SH2B1, TUBA1C, NATD1, GRIN3A, COP1, AP3B1, NBR1, RND1, SH3RF3, CCDC68, PSMA5, RBBP6, WDR55, TBC1D10B, PRPF38B, HIVEP1, ABTB3, STOML1, MST1R, CCDC61, DCC, FUT8, CRACR2B, GSAP, LARGE1, ACACA, NBEAL1, ASIC2, ITGA11, ADARB1, DNAH10, BMPR1B, DAB2IP, ZNF518B, CYP8B1, ZNF133, P4HTM, VGLL4, VWC2L, TEX10, RABGAP1L, KLHL20, TNRC6C, CACNG2, SLC2A2, KCNN3, ANKRD12, CAMKK2, DUSP26, TNKS, CPNE8, ZC3H4, MAP1A, MAN1A1, SOBP, PPCDC, HMGA1, B4GALNT4, EBF1, DAGLB, SYT3, YWHAZ, SUPT3H, ROBO2, ANAPC10, LMO7, ACTR1B, STMN4, PLEKHG4, GABBR1, ARAP2, TMEM196, PPP3CA, HRH1, INO80, KLF1, HBZ, TRPM3, DICER1, DYRK1A, BCL2L13, LINGO1, ZG16, NRXN1, HLX, LRRC27, C12orf42, KCNMA1, ANKDD1A, ROBO1, MEF2C, HAPSTR1, CACHD1, ARHGEF26, MUC5B, NFE2L1, SGCZ, MAP3K19, PLEKHA7, MYO19, MYO1E, RERE, GALNTL6, CHD2, MYH15, RPH3A, CDC25C, NLRC3, FGFR4, GSK3B, PPP6R3, TCEA2, EPB41L4B, SPTB, LRP1B, RBMS3, UNCX, CRIP3, ATG7, POM121, RHBDD1, RGS12, MAST2, SYT16, CADPS, KLHL29, SLC25A44, GPR61, HEYL, EXOSC6, CGGBP1, ZNF652, RFT1, PKNOX1, MAP1B, SLIT2, KRT37, ASXL3, PXK, PNMA8A, SHISA4, MON1A, VIL1, IGF2BP2, PCSK1, GBE1, SBK1, SAMHD1, LYPD1, ANKRD10, AXIN1, NTRK2, ZNF800, ZZEF1, SLC14A2, FAM219A, RPGRIP1L, SLC15A5, KCNB2, PHC2, CDCP1, MAST4, PIGH, ZNF385D, PTPRD, LGR4, PNOC, OTUD7A, CNTNAP2, CCDC171, MAGI2, FKBP5, PMFBP1, KDM4C, FSHB, KLHL3, PPP1CB, OLFM1, INPP4B, MMD, PIK3R1, SEMA6D, SOX6, POU2F2, CACUL1, NRXN3, H2BC4, MDGA2, TTLL7, BRWD1, BDNF, TPST2, GOLGA2, DNMT3A, FHIP2B, KCNH6, MLN, SAE1, TAOK2, CSNK2A2IP, MAST3, DIAPH3, MAP4, CLDN18, WDR81, PDE3A, MARK3
Column: 41467_2025_57753_MOESM4_ESM.xlsx-SD3-Unnamed_6

Genes (19): ASIC2, MCCC1, TENM2, MOB1B, STRN, TFAP2B, NRXN3, ETV5, LINGO2, KCNQ5, TNIK, FTO, SH2B1, RAI1, GIPR, KLHL32, KLHL24, BPTF, TCF7L2
Column: 41467_2025_57753_MOESM5_ESM.xlsx-SD4-Unnamed_6

Genes (131): BBS4, HOXB7, LONRF2, IL27, XRCC3, COL16A1, ITIH4, MPV17L2, ZNF133, NRXN2, MTCH2, PATJ, IQCK, HIVEP1, CRACR2B, APC, VPS11, C17orf58, NUP160, TRIM65, DNASE1, ITIH3, ZNF502, BDNF, LMOD1, CFAP251, HIP1R, AGBL2, ADCY3, LOXL4, IFI30, PSMD2, RASA2, ERAP1, ZFHX3, AKAP10, SEMA3F, PJA2, KCNH2, PDXDC1, MYO19, SPCS1, PXK, WNK1, TCF20, ZWILCH, RAB21, GTF3A, MST1R, MACF1, NEK4, MASP2, CELA2B, MLXIP, MON1A, DDX20, ZFR2, C17orf107, DHX36, SUGP1, GFRAL, ZBTB7B, NTAN1, ZNF169, GCNT4, SHISA4, CSPG5, SLC35G2, FLT3, TRIM66, GIPC2, EEF1AKMT4, PPARG, ANAPC4, SH2B3, AKAP6, PDE1C, NPC1, WBP1L, MC4R, CTBP2, CBX8, KSR2, CCDC171, ANKRD26, PDILT, UBQLN4, RAPGEF3, MAST3, GNL3, CD19, LUZP1, BLTP3A, PCSK1, CALCR, GP1BA, STAB1, SIGLEC9, RPGRIP1L, POC5, KCNJ11, GIPR, HYAL3, R3HCC1L, TFAP2D, ENTPD6, REXO1, HSD17B12, ZNF646, PPL, USP53, ATG4B, SLC39A8, TAOK2, CRB2, TRAF3, SPOUT1, ANKRD31, SMG6, CENPO, PRKAG1, SYPL2, CCDC34, ZNF654, PACSIN1, NAV1, CPNE7, ACHE, RPAIN, DPYD, EIF4G1
Column: 41467_2025_57753_MOESM6_ESM.xlsx-SD5-Unnamed_6

Paper: PMC11937519
